Gene lists read by software from the paper's tables and supplementary files (Rummagene). Names were converted to human gene symbols, whatever the organism studied; row order is not kept.

Genes (21): C2 ANAPC5 FASLG DNASE1L3 C1QB RNASEH2B PSMB8 C4A C1QC TREX1 PTPN11 ADAR IFIH1 C3 RNASEH2A C1R PSMB4 SAMHD1 KRAS C1S RAG2
Column: 12969_2019_Article_349.nxml--Mechanism
Caption: follows [5, 12]: [1] Complement; [2] Apoptosis and nucleic acid degradation, repair and sensing; [**3**]  Single gene causes of lupus or lupus-like syndrome in HumansC1Q[27][28]ARSTINGAR/ADADDNASE1SHOC2PSMA3FASPRKCDNADPH oxidase 2NEIL3PTENPEPDSLC7A7Lysosomal α mannosidase

Genes (33): SHOC2 DNASE1L3 PRKCD PSMA3 SLC7A7 C1QA ADAR C4A MAN2B1 PSMB8 RAG2 TREX1 DNASE1 CYBB C1R PTPN11 C3 PSMB4 STING1 RNASEH2A C1S FAS NEIL3 PTEN IFIH1 FASLG KRAS AR SAMHD1 C2 ANAPC5 RNASEH2B PEPD
Column: 12969_2019_Article_349.nxml--Gene_Symbol

Genes (11): SHOC2 PEPD FAS PRKCD PTEN STING1 AR SLC7A7 PSMA3 DNASE1 NEIL3
Column: 12969_2019_Article_349.nxml--Protein

Paper: PMC6668194
